Source: Rummagene, which extracts columns of genes from supplementary tables. Genes are given as human symbols even where the study used another organism, and not in the table's order.

Genes (68): GRIA1, EPB41L1, CTNNB1, TLK2, ATP2B1, SYNGAP1, ZMYND11, DPP6, SETD5, HIVEP2, EEF1A2, MEF2C, KAT6A, AUTS2, NAA15, GRIN1, SOX11, PPP2R5D, KDM4B, KCNQ5, MYT1L, KMT5B, GATAD2B, SMARCB1, PURA, ADNP, PACS1, AHDC1, ZNF292, CTCF, DYNC1H1, KIF1A, CERT1, SET, GRIN2B, CAMK2G, NUS1, DYRK1A, ASH1L, ARID1A, ARID1B, CLTC, TRIP12, CAMK2B, AP2M1, DOCK8, STAG1, SETBP1, MBD5, DEAF1, POGZ, TRIO, CIC, PPP2R1A, KMT2B, ZBTB18, LMAN2L, GNB1, CHAMP1, CAMK2A, RAC1, CACNG2, DLG4, CDH15, SMARCA4, TBL1XR1, KIRREL3, MED13
Column: fgene-13-1022339.nxml--Autosomal_dominant_ID_gene
Caption: linked to genes whose products (proteins) are molecularly related to chromatin regulation and transcription (**Table 1**)  Genes associated with MRD in the OMIM database. Given that the term “mental retardation (MR)” is being replaced in the literature with “intellectual disability (ID),” we propose that “MRD (“mental retardation,” autosomal dominant)” be replaced with “IDD (intellectual disability, autosomal dominant).” Chromatin regulators are defined as those related to transcription directly such as transcription factors or epigenetic regulatorsMBD5DOCK8CDH15KIRREL3SYNGAP1GRIN2BDYRK1AGRIN1KIF1ACACNG2EPB41L1ARID1BDYNC1H1ARID1ASMARCB1SMARCA4PACS1GATAD2BCTNNB1MEF2CCTCFZBTB18SETD5DEAF1AHDC1AUTS2SOX11ADNPSETBP1ZMYND11PURAKAT6ADPP6CERT1PPP2R5DPPP2R1APOGZEEF1A2MYT1LCHAMP1TBL1XR1GNB1HIVEP2TRIOCICKCNQ5STAG1RAC1TRIP12NAA15KMT5BASH1LCAMK2ACAMK2BNUS1CLTCTLK2SETCAMK2GAP2M1MED13DLG4ZNF292KDM4BATP2B1GRIA1KMT2BLMAN2L

Paper: PMC9846138
